Source: Rummagene, which extracts columns of genes from supplementary tables. Genes are given as human symbols even where the study used another organism, and not in the table's order.

Genes (7): MAP1LC3B SYVN1 DERL2 SEL1L GAPDH EDEM1 RETREG1
Column: JCMM-28-e17964.nxml-TABLE_1-Gene_symbol

Paper: PMC10902567
